Source: Rummagene, which extracts columns of genes from supplementary tables. Genes are given as human symbols even where the study used another organism, and not in the table's order.

Genes (19): TP53 HEATR3 MYOCD RAD18 ITGA11 SIRT3 TNRC6B WNT4 ZNF346 ACTRT3 CD109 KANK1 PRIM1 ITPR1 THRB SYNE1 RTEL1 ING5 PDHX
Column: Supplementary_Data2.pdf-2-WNT2

Genes (19): FILIP1 RUNX2 LMX1B MLXIP GSDMC RPRD2 NACA2 ITIH1 FOXO1 MAPT ASTN2 IL11 PCP4 THADA COG6 LTBP3 COLGALT2 SMAD3 COL11A1
Column: Supplementary_Data2.pdf-3-NCOA2

Genes (12): LTBP1 SMG6 TGFA GDF5 SBNO1 COL27A1 ALDH1A2 NFAT5 LRIG3 BMP5 HLA-DPB1 SLBP
Column: Supplementary_Data2.pdf-4-COLGALT2

Paper: PMC12598735
